Paper: PMC9714378
Source: Rummagene, which extracts columns of genes from supplementary tables. Genes are given as human symbols even where the study used another organism, and not in the table's order.

Column: CTM2-12-e1104-s002.docx-0-Genes
Caption: were mainly devoted to verify the impact of genetic variations in the ABCB1 and CE**S1**  Table S1 Previous pharmacogenomic studies and candidate genes reported for dabigatranTable S2 Detailed clinical outcomes of patients treated with dabigatran at all follow‐up visitsTable S3 Effects of UBASH3B rs2276408 and FBN2 rs3805625 on the pharmacodynamics of dabigatranTable S4 Effects of suggestive SNPs associated with PD parameters on bleeding events of patients treated with dabigatranTable S5 Negative effects of candidate genes on bleeding and the pharmacodynamics of dabigatranTable S6 Characteristics of suggestive genes and SNPs associated with PD parameters  Click here for additional data file
Genes (23): CYP2C19 SLCO1B1 SULT1A1 CYP2C9 CYP2J2 CES1 CYP3A5 FRAS1 UGT1A1 UGT2B7 ABCC2 SLC4A4 CYP3A4 SLC22A1 CYP2C8 ABCB1 CYP1A2 ABCG2 CYP4F2 CYP2A6 CYP2B6 UGT1A9 CYP2D6

Column: CTM2-12-e1104-s002.docx-3-Gene; CTM2-12-e1104-s002.docx-5-Gene
Genes (13): SNX7 GYPA MYBPC1 CEP170B ABCC2 BRD4 ANP32A ZNF230 HACD3 LRRC8E SLC25A28 FLCN UBAP1

Column: CTM2-12-e1104-s002.docx-4-Gene
Genes (19): CYP2C19 CYP2A6 CYP2C8 CES1 SLCO1B1 UGT1A1 ABCB1 SLC22A1 ABCG2 UGT2B7 SULT1A1 CYP2D6 ABCC2 CYP3A5 CYP2B6 CYP2J2 CYP4F2 FRAS1 SLC4A4
